Paper: PMC12144310
Gene lists read by software from the paper's tables and supplementary files (Rummagene). Names were converted to human gene symbols, whatever the organism studied; row order is not kept.

Column: 41467_2025_60563_MOESM4_ESM.xlsx-IF_proteins-GeneSymbol
Genes (50): APOBEC3C CARD10 CCT8 CHID1 CRTAP DHX57 EPPK1 EVPL KBTBD11 KIF3A KRT13 KRT14 KRT16 KRT17 KRT19 KRT5 KRT6A KRT6B KRT6C KRT8 KRT80 MIEF1 MOB3A MOB3B NES PAFAH1B3 PFDN5 PGD PGM2 PKN2 PLEC PRKCE RAB3IP RWDD4 S100A8 S100A9 SESTD1 SPINT2 STK3 SYNE2 TOM1L2 TRIM32 TTC4 UAP1L1 USP47 VIM WDR37 WDR89 ZNF573 ZYG11B

Column: 41467_2025_60563_MOESM11_ESM.xlsx-Figure_1-Figure_1a
Genes (18): AFG3L2 CHCHD3 CLPX COX4I1 HSD17B10 LONP1 LRPPRC MRPL44 MRPS16 MT-CO2 NDUFA9 OPA1 SDHA TANGO2 TFAM TOMM20 UQCRC2 YME1L1
